Gene lists read by software from the paper's tables and supplementary files (Rummagene). Names were converted to human gene symbols, whatever the organism studied; row order is not kept.

Genes (121): ABTB1, ACAP3, ACAT2, ADAMTSL3, ALPK2, ANKRD13D, AP3S2, B4GAT1, BIRC3, BLOC1S5, BTNL9, CCN1, CDC42EP1, CDK18, CDK8, CHMP4A, COA6, CPM, CSPG4, CSRP2, CXorf38, DDX39B, DTD1, EGFR, ELMOD2, EMP1, ETS1, F11R, FADS2, FDFT1, FKBPL, FRY, FSTL3, GAR1, GPAT3, GXYLT2, HCFC2, HEXB, HOXB5, HSPE1, IGFN1, IKZF3, IL11, INSIG1, IRF9, JUNB, KIAA0040, LAMA1, LDLRAD3, LIMK2, LIMS2, LMNA, MAGOH, MARCHF9, MFGE8, MICA, MLYCD, MRNIP, MUC1, MYDGF, NCOA5, NDUFB7, NFATC2, NFATC4, NICN1, NLRC5, NRGN, PDX1, PEX19, PHLDA2, PICK1, PM20D2, PNKP, PNMA2, POLB, POLM, PRKCE, PROCR, PRRG4, RAB26, RAB3IP, RBM42, RETREG1, RPP30, SACK1D, SCD, SDC4, SEC61B, SEC61G, SERPINE1, SH3RF2, SH3TC1, SIN3A, SNRPB2, SOX13, SPIRE2, SRCAP, TBC1D2, TBC1D23, TBC1D32, TCEA3, TEPSIN, TEX10, TIPARP, TM4SF1, TM9SF2, TMEM37, TMTC4, TNFRSF12A, TRIB1, TRIM5, TRMT9B, TUBA1C, UBC, USP31, WHR1, ZCCHC14, ZNF473, ZNF677, ZNF778, ZNF784
Column: 18_2021_4099_MOESM1_ESM.xlsx-SD1_MHEA6-CTRL6-Gene_symbol; 18_2021_4099_MOESM1_ESM.xlsx-SD1_MHEA6-CTRL6-ENSG
Caption: Supplementary file1 (XLSX 113 KB)

Genes (104): AKR1C2, ARPIN, ATP5MC1, B9D2, BCAR1, BCS1L, BIRC3, BMERB1, BRIP1, C6orf89, CALD1, CAMTA2, CCDC71, CD151, CDC20, CRB1, CRLF1, CYSRT1, DCLK2, DDX39B, DHFR, DHTKD1, ELK4, EMC7, EXTL2, FADS1, GPRC5A, GTF2H2, GTF2H2C, H4C3, HAGHL, HEATR3, HSPA1A, HSPA5, HSPA8, HSPB1, HSPH1, IDH2, IER3, IGFN1, IKBKG, KCNK6, KIAA1586, LGALS1, LMNA, MAP3K9, MAP7D2, MLLT6, MMAB, MRM3, MRPL14, MRPL41, MRPL9, MYLK3, NAA40, NDUFAF3, NT5DC1, PHLDA2, PIGX, PLEC, POLR3K, POMGNT2, PPARA, PRDX1, PRRT2, RBM3, RFLNB, RHOF, RNF157, ROMO1, RPS5, S100A11, S100A16, SDF2L1, SENP8, SLC25A33, SLC2A3, SLC52A2, SPDL1, STK38L, STOX2, THBS1, TIMP1, TMEM158, TMEM250, TMT1A, TNS3, TRIM65, TRMT9B, TUBA1C, TUBA4A, TUBB4B, TUBB6, UBC, UBE2J2, UBXN4, VPS33B, WDR82, YY1AP1, ZBTB8A, ZNF367, ZNF462, ZNF620, ZNF714
Column: 18_2021_4099_MOESM1_ESM.xlsx-SD2_MPH6-CTRL6-Gene_Symbol; 18_2021_4099_MOESM1_ESM.xlsx-SD2_MPH6-CTRL6-ENSG
Caption: Supplementary file1 (XLSX 113 KB)

Genes (75): ACSF3, ACTA2, ADAMTSL3, ADGRD1, ADTRP, ANGPTL4, ASIC1, ATOSB, CDC20, CSPP1, CSRP2, CYP3A5, DDX55, DDX60, DENND3, DZIP1L, ECH1, EXT2, FAM114A2, FAM228B, FASTKD3, FER1L5, FSTL4, GMDS, GPR135, H4C3, HSPA1A, HUNK, IFIT2, IFIT3, IGFN1, IL18BP, INCENP, ITSN2, KCNG1, KIAA0040, KIAA1328, KMT2B, LDLRAD3, LUC7L3, MAB21L3, MAP3K8, MNT, MOB3B, MRPL10, NCEH1, NDUFS7, NHSL2, NR4A2, PEAK1, PHTF1, PITPNM3, PLCXD3, PLEKHN1, PNISR, PRPF38B, PTMS, RAB3C, RABGAP1L, RBM3, RIGI, SCPEP1, SLC67A2, SLX9, SREK1, SS18L2, TAF3, TAGLN, TCEA3, TCIM, TRERF1, WDFY3, WHAMM, ZBED6, ZNF236
Column: 18_2021_4099_MOESM1_ESM.xlsx-SD3_MHEA24-CTRL24-Gene_symbol; 18_2021_4099_MOESM1_ESM.xlsx-SD3_MHEA24-CTRL24-ENSG
Caption: Supplementary file1 (XLSX 113 KB)

Genes (254): ACTA2, AKR1C3, ALDH3A1, ALDOA, AMOTL2, ANKRD17, ANKRD18B, ANP32E, AP3D1, APBB2, APOL2, ARMCX5, ATAD5, ATOX1, ATP6V1F, AUNIP, BAZ1B, BOD1L1, BTN2A1, C14orf132, C1QBP, C1orf21, C1orf50, CACFD1, CALD1, CAPG, CARMIL1, CCN1, CCN2, CCPG1, CCSER2, CD151, CD81, CD99L2, CDC20, CEP128, CEP170, CEP95, CHAC2, CHID1, CHML, CLK1, CLPB, CLSPN, CNTRL, CPNE2, CSPP1, CST3, CUEDC2, CUTA, CYBA, CYP3A5, DCAF1, DNPH1, DPM3, DRC9, DZIP1L, EFEMP1, EML3, ETFB, EXOC8, FAH, FAM120C, FAM219A, FAM228B, FAM76B, FAM91A1, FASTKD4, FBRSL1, FBXW5, FDXR, FGFBP3, FNIP2, FOLR1, FSIP2, FZD6, GABPA, GADD45A, GAPDH, GDF15, GFER, GLIPR1, GLMN, GOLGA4, GPR108, GPR135, GTPBP2, HARBI1, HDAC10, HDAC2, HDHD3, HEY1, HSD17B7, HSD17B8, HSPA1A, HSPB1, IDH3B, IFITM3, IFT54, IGFBP6, IKBKG, IMPDH2, INCENP, ITPR1, JADE3, JPH1, KCTD9, KIF26A, KIF3A, KMT2B, LFNG, LGALS1, LGALS3BP, LIN7C, LMO1, LONP1, LRRC75A, LUC7L3, LYPLA1, MAB21L3, MALL, MAP2K3, MARCKSL1, MDN1, MECOM, MEST, MFAP5, MGMT, MICU2, MIEN1, MINDY1, MIPOL1, MOB3B, MRPL41, MRPL55, MTFR1, MTX1, MUS81, MYLK3, NAA10, NAA38, NAGK, NBEAL2, NBPF8, NCDN, NDUFA13, NDUFAF6, NDUFS7, NDUFS8, NICOL1, NSMCE1, NT5DC2, NTHL1, NUFIP1, NUP205, OGFRL1, OSBPL3, PDE10A, PDK4, PET100, PHF14, PHGDH, PHPT1, PIEZO2, PITPNM3, PLCB4, PLEKHN1, PNISR, PNN, PNPLA6, POLG2, POLR2I, POLR2L, PRDX4, PRKCI, PRMT6, PRPF3, PRPF38B, PRSS21, PTAFR, PTMS, RAB11B, RAB11FIP2, RAD51AP1, RAI14, RAPH1, RASSF8, RBM3, RBMX, RFNG, RIGI, RIOX2, RIT1, RNF181, ROMO1, RPE, RPH3A, RPL10, RPL35, RPS15, RPS28, RPS9, RRN3, RWDD1, SAMM50, SC5D, SCYL1, SDR39U1, SELENON, SKIC2, SLC33A2, SLC41A1, SLFN12, SMIM30, SPINK5, SREK1, SS18L2, SSR4, STXBP3, SUDS3, SUV39H1, TAF3, TAF4, TAF5L, TAF6, TAGLN, TARBP1, TBC1D8B, TCEA3, TCIM, TDRD3, TFPT, TIMP1, TKFC, TLE4, TMEM250, TMEM258, TNFAIP3, TNS3, TST, TXNRD1, UBXN4, USP12, VARS1, VGLL3, VIPR2, VWA8, WDR70, ZBED6, ZBTB41, ZHX1, ZNF146, ZNF236, ZRANB2
Column: 18_2021_4099_MOESM1_ESM.xlsx-SD4_MPH24-CTRL24-Gene_Symbol
Caption: Supplementary file1 (XLSX 113 KB)

Genes (255): ACTA2, AKR1C3, ALDH3A1, ALDOA, AMOTL2, ANKRD17, ANKRD18B, ANP32E, AP3D1, APBB2, APOL2, ARMCX5, ATAD5, ATOX1, ATP6V1F, AUNIP, BAZ1B, BOD1L1, BTN2A1, C14orf132, C1QBP, C1orf21, C1orf50, CACFD1, CALD1, CAPG, CARMIL1, CCN1, CCN2, CCPG1, CCSER2, CD151, CD81, CD99L2, CDC20, CEP128, CEP170, CEP95, CHAC2, CHID1, CHML, CLK1, CLPB, CLSPN, CNTRL, CPNE2, CSPP1, CST3, CUEDC2, CUTA, CYBA, CYP3A5, DCAF1, DDT, DNPH1, DPM3, DRC9, DZIP1L, EFEMP1, EML3, ETFB, EXOC8, FAH, FAM120C, FAM219A, FAM228B, FAM76B, FAM91A1, FASTKD4, FBRSL1, FBXW5, FDXR, FGFBP3, FNIP2, FOLR1, FSIP2, FZD6, GABPA, GADD45A, GAPDH, GDF15, GFER, GLIPR1, GLMN, GOLGA4, GPR108, GPR135, GTPBP2, HARBI1, HDAC10, HDAC2, HDHD3, HEY1, HSD17B7, HSD17B8, HSPA1A, HSPB1, IDH3B, IFITM3, IFT54, IGFBP6, IKBKG, IMPDH2, INCENP, ITPR1, JADE3, JPH1, KCTD9, KIF26A, KIF3A, KMT2B, LFNG, LGALS1, LGALS3BP, LIN7C, LMO1, LONP1, LRRC75A, LUC7L3, LYPLA1, MAB21L3, MALL, MAP2K3, MARCKSL1, MDN1, MECOM, MEST, MFAP5, MGMT, MICU2, MIEN1, MINDY1, MIPOL1, MOB3B, MRPL41, MRPL55, MTFR1, MTX1, MUS81, MYLK3, NAA10, NAA38, NAGK, NBEAL2, NBPF8, NCDN, NDUFA13, NDUFAF6, NDUFS7, NDUFS8, NICOL1, NSMCE1, NT5DC2, NTHL1, NUFIP1, NUP205, OGFRL1, OSBPL3, PDK4, PET100, PHF14, PHGDH, PHPT1, PIEZO2, PITPNM3, PLCB4, PLEKHN1, PNISR, PNN, PNPLA6, POLG2, POLR2I, POLR2L, PRDX4, PRKCI, PRMT6, PRPF3, PRPF38B, PRSS21, PTAFR, PTMS, RAB11B, RAB11FIP2, RAD51AP1, RAI14, RAPH1, RASSF8, RBM3, RBMX, RFNG, RIGI, RIOX2, RIT1, RNF181, ROMO1, RPE, RPH3A, RPL10, RPL35, RPS15, RPS28, RPS9, RRN3, RWDD1, SAMM50, SC5D, SCYL1, SDR39U1, SELENON, SKIC2, SLC33A2, SLC41A1, SLFN12, SMIM30, SPINK5, SREK1, SS18L2, SSR4, STXBP3, SUDS3, SUV39H1, TAF3, TAF4, TAF5L, TAF6, TAGLN, TARBP1, TBC1D8B, TCEA3, TCIM, TDRD3, TFPT, TIMP1, TKFC, TLE4, TMEM250, TMEM258, TNFAIP3, TNS3, TST, TXNRD1, UBXN4, USP12, VARS1, VGLL3, VIPR2, VWA8, WDR70, XNDC1N, ZBED6, ZBTB41, ZHX1, ZNF146, ZNF236, ZRANB2
Column: 18_2021_4099_MOESM1_ESM.xlsx-SD4_MPH24-CTRL24-ENSG
Caption: Supplementary file1 (XLSX 113 KB)

Genes (91): ABCC4, ABHD17A, ABTB1, ADAMTS15, ALPK2, BCAM, BUD23, C6orf132, CAAP1, CAMK2N1, CCDC69, CFAP119, CFH, CGA, CSRP2, DNAAF1, DNAH17, DPM1, EIF2AK3, FASTKD3, FBXO2, FBXO46, FGD6, FITM2, FOXS1, FSTL4, GATD3, GJA1, GLMN, GREM2, GRIK2, H1-5, HELZ2, HSPA1B, HSPA8, ITGA11, IYD, KLK11, KRT17, LIMK2, LIMS2, LRRC27, LYPD1, MAN2A1, MAS1, MBNL3, MGLL, MINDY4, MPG, MRPL22, MTG1, MTMR6, MYL9, NDRG1, NEBL, NEIL1, NEU4, NLRP8, NPNT, NRGN, P4HA1, PCDHB1, PDE4C, PDK4, PHKG1, PLCXD3, PLSCR4, PRIM1, PRKCE, PSMB3, S100A3, SAFB, SAMD4A, SLC27A1, SLC2A13, TAGLN, THOC1, THY1, TIMP4, TLCD3A, TMEM156, TNFSF15, TRIM29, TUBGCP6, TXNIP, UBTD2, UBXN8, VPS18, WLS, ZBTB10, ZCCHC14
Column: 18_2021_4099_MOESM1_ESM.xlsx-SD5_MHEA48-CTRL48-Gene_symbol; 18_2021_4099_MOESM1_ESM.xlsx-SD5_MHEA48-CTRL48-ENSG
Caption: Supplementary file1 (XLSX 113 KB)

Genes (11): CDC20, DPM3, ECI1, GPAA1, KLF9, MYL9, PET100, SLPI, SSR4, TAGLN, TIMP1
Column: 18_2021_4099_MOESM1_ESM.xlsx-SD6_MPH48-CTRL48-Gene_Symbol; 18_2021_4099_MOESM1_ESM.xlsx-SD6_MPH48-CTRL48-ENSG
Caption: Supplementary file1 (XLSX 113 KB)

Paper: PMC8727414
